Paper: PMC12592614
Source: Rummagene, which extracts columns of genes from supplementary tables. Genes are given as human symbols even where the study used another organism, and not in the table's order.

Column: 12672_2025_Article_3910.nxml-Table_2-Outcomes
Genes (14): ABO ANGPTL1 BRSK2 CEACAM5 CLEC4M DBH F2 GGT1 IL1RAP ISLR2 PROC PROCR PROS1 WFIKKN2
